Paper: PMC7046285
Source: Rummagene, which extracts columns of genes from supplementary tables. Genes are given as human symbols even where the study used another organism, and not in the table's order.

Column: pone.0229743.s001.doc-2-Molecule
Caption: been additionally performed as described [23]. Further details are provided in Supporting Information (SI) (**S1 Text**)  Supporting information.(DOC)  Click here for additional data file
Genes (9): MME, CD68, MYC, SDC1, BCL6, TOX, CD4, TNFRSF8, CD8A
